Gene lists read by software from the paper's tables and supplementary files (Rummagene). Names were converted to human gene symbols, whatever the organism studied; row order is not kept.

Genes (242): PARP2 C1QTNF6 MX2 HMBS ARHGAP4 GBP3 NT5DC2 OSCAR ZNF816-ZNF321P GOLGA8A ANK3 SFXN4 DENND10 TBC1D31 ACSL6 MYO15B FAM13A ZNF514 FBRSL1 ULK3 ZNF57 ZZZ3 ATP8B4 DDHD1 ARFGAP1 DGLUCY ABCA13 TC2N AKAP7 XRCC4 TMPRSS9 ZNF718 GAPT ARHGAP24 RSRP1 GGT1 ZNF385C PPIG DENND3 FCER2 PHF20L1 BANF1 HP CSRNP2 MEST TBCEL CAST ABO SIRPB1 CLEC12A CHLSN MYH10 CFAP45 ARMC2 LPP LOC102724159 NBPF14 TRAPPC2 XXYLT1 COL24A1 SLC3A2 RWDD3 DDX60L TNFSF4 MRNIP EIF3C CXCR2 CRACR2B SIMC1 STX2 KRT8 SLC44A1 MYO7B CEACAM21 LDHA PPARD ANKRD36C PXK TOR1AIP1 PLTP MAPK12 MAST3 RIN2 KANSL1 ZNF223 SLC35D2 TBC1D5 TSC22D1 ALOX12 MICA H6PD NBPF9 MMAB DRAM2 CLK3 TG PRUNE2 NEK3 TTC28 S100A16 MS4A7 PLA2G6 CD33 CCDC66 C9orf43 NRG4 DIDO1 TNNT3 RBIS ZNF577 OCRL GPM6B BLK MXD3 ANKRD36 BEST1 EIF5 GHRL C2orf92 AGMO HDAC4 EIF4A3 ADARB1 MED12L SCHIP1 ZNF783 TSGA10 ARHGEF10L MEGF6 SNX19 ADD2 EGFL7 HOXB3 AK5 MLLT3 PILRB SLA XRRA1 NBPF10 DOCK1 NDUFAF6 GAB1 SPSB2 MACROD1 TEP1 ZNF266 MTERF2 DHRS4L2 FAM174B KRTCAP2 HSPBAP1 RNF220 SLC18A2 PRR5 PLEKHA5 MGAM FTCDNL1 PTPRS DUSP18 MRPL43 ARVCF MYLK CFAP44 CD300H APBB3 TNS1 NEK6 RNF175 NBPF26 LEPR PER1 MOK LAMA5 ERAP2 ZNF814 ZNF600 DST STPG1 ALOX5 NBPF8 KCTD1 GOLGA8Q UVSSA MAP2K6 NBPF12 ERMAP FGD4 TMEM216 HIVEP3 RASA4 CENPS AKAP13 STXBP4 ITGAX TSPAN5 AVPI1 SIGLEC1 CNOT8 RMI1 SEC14L1 ASS1 KCNH2 UBC MZB1 CCDC169-SOHLH2 PTPRC MAGED1 COA1 SMIM24 GAS6 BAHCC1 EFCAB13 VGLL4 FXYD6 PPP1R3B AGAP4 CCDC77 FHL1 OAS1 PALS1 SMARCD3 PKD1 COBLL1 TPGS2 NCALD PILRA MICAL1 RASA3 LTB4R ALDH3A2 PLAU TAMM41 SLC67A2 MAP7 IQSEC1 NPHP4 IFI44L FTO SIGLEC12 PTPRM LAIR1 PALLD
Column: 41467_2022_35369_MOESM5_ESM.xlsx-Background_0-Gene; 41467_2022_35369_MOESM5_ESM.xlsx-Probability_Missing_Signal-Gene; 41467_2022_35369_MOESM4_ESM.xlsx-Background_0-Gene; 41467_2022_35369_MOESM4_ESM.xlsx-Consensus_Background-Gene
Caption: the patients (ARI = 0.0066 between recursive and base case sample clusters) (Supplementary Data **2)**  Supplementary Data 2

Genes (49): PTPRS MAP2K6 MED12L MOK COL24A1 FCER2 PTPRC ATP8B4 LAIR1 PLTP ADARB1 SLC44A1 MYO15B MAGED1 CEACAM21 GAS6 HDAC4 TNS1 ZNF514 ANK3 VGLL4 HIVEP3 XRRA1 NBPF14 SMARCD3 FBRSL1 RNF220 IQSEC1 CLK3 EFCAB13 PPP1R3B LAMA5 EGFL7 MAPK12 MYO7B ARVCF SLA DOCK1 AKAP13 DST RWDD3 MGAM ZNF577 FTO RSRP1 FGD4 GGT1 ABCA13 FXYD6
Column: 41467_2022_35369_MOESM5_ESM.xlsx-Cluster_1-Gene
Caption: the patients (ARI = 0.0066 between recursive and base case sample clusters) (Supplementary Data **2)**  Supplementary Data 2

Genes (200): DENND3 DDHD1 MZB1 PKD1 TAMM41 ZZZ3 MGAM ARHGAP24 MICA TPGS2 FHL1 DST NBPF8 ARHGEF10L SPSB2 KCNH2 ANK3 CCDC66 RASA4 ZNF718 TTC28 MYLK PPIG ARMC2 ZNF816-ZNF321P AGAP4 ZNF814 PLAU TOR1AIP1 PLA2G6 PPP1R3B EIF3C KANSL1 BAHCC1 TNNT3 UBC DENND10 PTPRM ARFGAP1 CCDC77 SIMC1 LAMA5 NEK3 RIN2 NBPF10 AK5 PXK CRACR2B AVPI1 STXBP4 OSCAR ZNF266 ANKRD36C GPM6B GOLGA8A CSRNP2 FAM174B PLEKHA5 TBCEL ALOX12 PER1 NBPF12 CFAP45 LTB4R SIGLEC1 PALS1 FAM13A TRAPPC2 GHRL GOLGA8Q NDUFAF6 LEPR CXCR2 SLC35D2 SNX19 MEGF6 DGLUCY ACSL6 COBLL1 CD300H ZNF385C TSGA10 CENPS PPARD GBP3 AGMO ANKRD36 MEST BLK AKAP7 XXYLT1 HP MYO15B TBC1D31 DUSP18 IFI44L SCHIP1 APBB3 NEK6 DIDO1 PHF20L1 ITGAX ULK3 STX2 PALLD MICAL1 PILRB C2orf92 NBPF9 COA1 HOXB3 MS4A7 RBIS MXD3 OAS1 LOC102724159 STPG1 MYH10 ERMAP BEST1 CNOT8 ZNF783 MACROD1 NT5DC2 GAB1 HMBS ABO LDHA TG CFAP44 ASS1 DHRS4L2 CCDC169-SOHLH2 SFXN4 MLLT3 NPHP4 RMI1 DRAM2 TBC1D5 TMEM216 RNF175 MRNIP PRR5 PARP2 ALOX5 SEC14L1 SMIM24 ZNF223 RASA3 MAP7 H6PD DDX60L CLK3 S100A16 TNFSF4 TSPAN5 SLC67A2 TC2N SIGLEC12 KRTCAP2 SLC18A2 NRG4 XRCC4 OCRL PILRA CD33 EIF5 NBPF26 C1QTNF6 MAST3 HSPBAP1 MRPL43 GAPT PRUNE2 CLEC12A SLC3A2 CHLSN SIRPB1 ERAP2 TEP1 LPP NCALD BANF1 ADD2 KCTD1 UVSSA TMPRSS9 CAST ALDH3A2 ZNF57 MMAB C9orf43 KRT8 ARHGAP4 FTCDNL1 TSC22D1 ZNF600 EIF4A3 MX2 MTERF2
Column: 41467_2022_35369_MOESM5_ESM.xlsx-Background_1-Gene; 41467_2022_35369_MOESM5_ESM.xlsx-Consensus_Background-Gene
Caption: the patients (ARI = 0.0066 between recursive and base case sample clusters) (Supplementary Data **2)**  Supplementary Data 2

Genes (168): ZNF345 OIP5 ABHD12B PTPN18 SLC22A5 GAS7 CD302 LRRC46 COA7 CHRNB1 LCORL PDE5A TXNDC15 RHOBTB3 DECR1 HAP1 MLLT10 THOC3 CHFR ZNF350 WDR47 NEDD8-MDP1 EBF3 ATG7 CIBAR1 MACROH2A1 GLDC CD44 AMDHD2 CRIM1 ZSWIM9 ALAS2 IQSEC2 FAAP20 CHID1 AFAP1L2 TUBA8 AGAP1 SLC25A38 NPIPA7 LAMB1 ZNF57 TMEM165 ZNF85 OSGEPL1 MED27 PROCR MMP25 A2M HDAC9 ZNF16 RHOH PUS10 LY75-CD302 MRI1 LRRC51 ZNF595 SPTBN2 CARD9 CPAMD8 RHD LIPE NPIPA9 TCTN2 RTN2 LILRA6 GPR35 EIF4B RAB30 ICA1L ARHGDIB URI1 UBE2F NBPF8 TRPM4 FAM234A PRUNE2 MED15 RAB15 CSRP2 PCED1B DOCK9 THBS4 ZFYVE9 ADGRG5 TEAD2 BACE1 STX1A LRRC75A GOLM1 ARHGAP17 LYST PTRH2 CEACAM21 LRRC37A GPR3 MAK KDM2A MAP3K7CL ANKRD13B TMEM25 ANKRD50 BAIAP2L1 PMEL AK1 R3HDM2 RHCE COX7A2L KIF9 DENND5B ZNF140 FAXDC2 ERGIC3 ACTA2 SSBP1 SRRM1 CDC25C GNG2 CMTM4 FAM120C SYCE2 SNED1 KDM4C ASCC1 GPBAR1 LSR DEAF1 SNTA1 EPB41 PPP1R3F APOO EMID1 GABPB2 DDX11 KMO GAS6 SFXN1 OVCH2 PMF1-BGLAP ZNF90 ACRBP DNAAF10 COA1 PCDHGC3 RASA2 TUBB1 TTN RWDD4 PPP1R3B TACR2 PLPP5 SDHD MRPL48 SEMA6A COCH CAMK1 SMO H2BC15 SLC35A2 PM20D1 SEC14L2 IGSF6 FAM228B APIP ZNF568 ECM2 GCSAM ANLN
Column: 41467_2022_35369_MOESM9_ESM.xlsx-Cluster_0-Gene
Caption: of leukemia characterized by proliferation of lymphoid blasts in the bone marrow (Supplementary Data **6)**  Supplementary Data 6

Genes (703): COX19 TMPRSS9 CRMP1 SCHIP1 SMARCA4 UPF1 NFIX DMAC2L TFB1M PCDHGA11 UTP6 DIAPH3 ANKDD1A FMNL2 CCDC171 CENPV PDCD1 CEMIP GLRX3 TBC1D5 NBPF10 RIPOR3 ZCCHC4 CDK10 ZNF143 OVCH2 WDR45B ALKBH4 LIMS2 SARM1 PCDHGA5 QRICH2 GABPB2 MELK FCGRT CPAMD8 DENND3 GCAT ZFP1 RNF121 PRG2 TAOK3 BRSK1 LAMB1 CHAC2 SLC25A14 STAP2 PBK PHACTR2 MAP3K12 ZFYVE9 CHIC1 CCDC82 GAR1 PCDHGA6 SLC30A4 CPLANE2 ABCD3 GOLM1 ATP8B1 ATP5PF PCDHGA7 DDX60L TCF4 PCDHGC5 CENPA RRAS SEC14L2 LSS HSD17B7 S100A13 U2AF1 ULK2 ANKRD36C PLPP1 PGAP2 RGPD3 PCDHGA2 COCH ACP2 NPIPA8 ATP5MJ CDK5RAP3 ANGPT2 CACNB2 RCN3 CLN5 ZNF790 VASH1 ADD2 ARIH2 MED20 CBR3 EXTL3 RIMS3 WDSUB1 MAP3K7 EFCAB5 TET2 NEURL1 PCDHGC4 UQCC1 RASSF4 PCDHGB5 GALNT11 LILRB3 KCTD6 RPE ALDH7A1 TTN REXO5 TMEM143 POLR1B PIGN PIMREG CNPY4 BRIP1 ZNF778 PRKCG PUS10 PCDHGB1 CDC42EP5 AS3MT KMO CPNE5 DNASE1 ATL1 KLRC3 TTYH1 C19orf44 MYO18B SLC35A3 CMSS1 PEX10 MLH3 ATRIP SOAT1 FANCA RASAL1 POLQ SYNRG CSF1R ANXA2 CARD9 NID2 PPP1R3F AHNAK NEK8 AGFG1 RLIG1 ARL3 CMTM8 PICALM RHOBTB3 SLC3A2 TRIM69 ABCD4 RERE SLC16A13 HPSE RAPGEF5 EFCAB13 SIDT1 RPS6KA2 ZNF429 AHCYL2 CAST CKM TCFL5 MPND PLGLB1 UBXN8 PHOSPHO1 GPCPD1 TLR10 PPP1R3B HAP1 TRIM72 USP37 LILRA6 NDUFAF6 GPR155 KLHL8 HSD17B4 P4HA3 ZCCHC7 ECM2 SLC44A1 STAT4 DIDO1 CSTPP1 FRMD4A URI1 SORBS1 HOMER3 KIF3A CCM2 TESPA1 TCOF1 PCDHGA9 TBL1XR1 GSTCD CEP152 BRCA1 SMC1B GSN PIGT RAD51 RNF32 CHLSN CORO7-PAM16 PDXDC1 G3BP2 LSR HLA-DRB5 TCF7L2 PPIL3 ADGRG5 NEMP2 CMC1 MRNIP OSGEPL1 ZFYVE21 NUBPL CCNB1IP1 RAD54L MCTP1 EMC3 ARL17B ADAMTSL4 TCL1B GPHRA MAP2K6 CA5B RUVBL2 NEMP1 MPZL1 CEP78 LAIR1 HEATR3 NHSL3 L2HGDH TRIM59 MLH1 RMDN1 SYTL3 PLD1 BABAM2 ST8SIA5 RBM4B POM121C FAN1 IQCE PAG1 ZNF341 TCTN2 GPM6B SYNJ2 MORN1 COL23A1 MYOM2 AKAP19 RPL6 LIAT1 DNMT3B MDN1 PTGR2 GOLGA8A ITGB2 TMEM25 FUBP1 ZNF680 RHD LAMA3 NUDT9 OSBPL10 DNAL1 DGLUCY COX14 FXYD7 PUS3 CEACAM21 MMS22L CTR9 APCDD1 MAP4K1 RNFT2 WDFY3 ZNF718 KYAT1 FAM186B OAS1 RSPH4A CLYBL BTRC ZNF329 HERC6 CARS1 AKAP12 NDUFB6 ZNF273 NFS1 MGAT4A GPATCH8 BTD SERHL2 CCDC138 ATXN7L2 DHX35 WARS1 PCDHGA10 PCDHGA8 PTPRS CDC42EP4 AP2A2 AASS KIN TMEM165 TRPM4 SLF1 CTSH SCP2 PCDHGB7 MINDY1 PEX6 SIRAL1 KLHL25 TOR1AIP1 EMID1 HSD17B14 SAMD10 TPGS2 ERCC8 TNS1 GALK1 PCNX2 GUCY1B1 KDM6A CPEB3 PER3 VASN RPP38 SLAMF6 C7orf25 HYLS1 LRIF1 ELOVL2 GABPB1 LY6G5C RABGAP1L SPATA1 HMOX2 GPR137B TSEN15 RAP1GAP2 STAG3 GALNT3 ZNF782 CD36 C19orf38 SERBP1 IKBIP ABI1 CEP57L1 RAD9A CDC25C ZBTB20 CRLS1 CYP4V2 RHOT1 CCDC77 USP54 NLRP2 PCDHGB3 SLC45A4 TTC39A SLC24A1 SPATA7 TDRD7 TKT COA1 SLC38A10 BCL7B ITPRIPL1 KANSL1 VPS54 SCN1B ABHD5 GALNS CKB PKIG ITGA2B KIAA0586 NQO1 SLC18B1 TEX30 SANBR HEXIM2 PCDHGB2 DRAM2 CTNNBIP1 SLC16A3 DENND2D A2M INSR SYCE2 PI16 SERF2 NEDD8 ULK4 HLA-DOB ARHGEF39 ANKS3 IL15RA GGT5 CEACAM1 HLA-B SLC39A10 MTFR2 NEDD1 NDUFAF1 CLMN SCLY TBCE GRAPL PM20D1 ETNK1 CERS4 ADAMTS7 ASAP1 ARHGAP19 NT5M ERBB2 FNTB EXD2 CTDNEP1 WDR25 CLK3 GEMIN2 TEC ABCB9 RTN2 DLG1 BRCA2 PXK PCDHGB6 AHI1 MYO15B TGDS RDH13 PRR3 GATAD2A FOXK2 MED18 SEPTIN9 EZH2 SEMA6A CDKL1 JAM2 HDAC8 CR1 ZNF286A CLEC7A SLC66A1 PCDHGA1 IGF2BP2 NOD1 PODXL PRR4 ZNF573 SAMHD1 FARP2 NEU3 LPP SLC25A38 TCF7L1 GLDC ZNG1B FHIT LRTOMT MYH10 RGPD5 ZNF724 DAG1 UEVLD LPCAT2 APOL1 SSH3 SLC25A23 TM2D1 MLLT3 CLCC1 IFT74 LPIN2 ARMC2 SEPTIN11 ZNF611 HLA-DQB1 FARP1 HPCAL1 USP35 AAMDC PRKCZ HEATR5A TBC1D31 AGFG2 KLRF1 SLC25A51 TYW1B STRADA PLEKHB1 SLFN14 SP110 DYM HMGCS1 EVC RAB29 CD302 TLE4 C19orf18 ZNF845 AK5 COA8 ACADS ACTR8 GFM1 HMGCL RBIS PTK2 ZCWPW1 RMND5B ZBTB41 ST6GAL1 NUMA1 GSTO1 POP5 GIPC3 SLC25A19 PRPF40B RASL11A S100P RWDD3 USP40 BEST1 INO80 GLT8D1 CC2D2A RPL37A CTNNA1 CHURC1-FNTB CRLF2 PIGW GALNT7 CSF2RA TNRC18 SLC67A1 IL12RB2 PCGF2 SPAG4 OSBP2 GBP3 KIF24 SMC4 PCDHGC3 ADAT3 CFAP44 TRIP11 ADAP1 EME1 PDE8B ZNF85 PPAT FERMT2 THAP4 CD244 RAB5C KRABD2 UFSP2 ASPH ZSWIM7 DYNC2LI1 NUTM2B ATP2A1 TBX6 EPB41L5 TCTN1 MANBA ESD MSR1 LIN9 UVSSA MRPS28 SNX11 GINS1 LRRC51 SPTBN2 CREM PCDHGA4 TFEB PCDHGB4 SRR MYCBP ADIPOR1 HEMK2 COQ3 C2orf92 GAS6 FHOD3 MLLT10 TMBIM1 DHX32 BORA UMPS TUBB6 IRAG2 MTUS2 TUBD1 WDR4 TP53I11 FAAP20 DCPH1 KLC4 SLC12A6 PDHA1 EIF3H RPS29 FAM217B DHRS12 HERC2 DENND4C COPZ1 NBR1 NEK3 RCBTB2 PUDP ZNF695 PIK3R4 ZNG1F MUC4 SLC68A1 PSTPIP2 PCDHGA12 ULK3 ERAP2 CNTNAP1 SNTB2 PAWR NPIPB2 HMBS BTBD10 AVPI1 HECTD2 THBS4 FNDC3B SH3YL1 KIF14 SNX32 PFDN6 CDC42BPG EDC3 ZNF487 ACACA SFXN2 SLC18A2 KIF9 C19orf12 ISYNA1 SPNS2 LETM2 LPAR2 RARA FAM177A1 IGF2R PCYOX1 SEC14L1 IFT81 RHCE MICOS10 UBE2I NDUFA9 NDC1 TRDMT1 OXNAD1 MRM2 GCA LRRC28 KBTBD11 ZNF33A GZMM CCDC62 ANLN INTS12 ESPL1 SMARCA2 ALDH3A2 DARS2 PWP2 ELL3 ETV4 CBX1 PCDHGA3 MESD CALD1
Column: 41467_2022_35369_MOESM9_ESM.xlsx-Background_0-Gene
Caption: of leukemia characterized by proliferation of lymphoid blasts in the bone marrow (Supplementary Data **6)**  Supplementary Data 6

Genes (463): SH3YL1 NEMP1 ANKRD13B PUDP GNG2 ECM2 ACTR8 CDK10 ARHGAP17 DNASE1 ELOVL2 WDR47 PRUNE2 NUDT9 BACE1 WDSUB1 BEST1 CD44 U2AF1 COCH HLA-DRB5 KYAT1 RHOBTB3 ERCC8 SPTBN2 HSD17B4 BTRC TCTN2 DHRS12 GSN PEX10 GAS7 CHURC1-FNTB ZNF140 ABCD3 IGF2R GPCPD1 HLA-B PIGN OVCH2 HLA-DOB HMOX2 AAMDC CEP152 RASAL1 KDM4C NEMP2 COA8 MLH3 CCDC82 DMAC2L DEAF1 CPNE5 LYST SYCE2 CCM2 HLA-DQB1 MMP25 PICALM RPS29 FAM217B RHOH RAP1GAP2 TCF4 LRRC37A MED15 RHOT1 ANKDD1A MRPL48 RPE GAS6 SFXN1 TBC1D5 GSTCD SLC25A14 SCLY BCL7B PM20D1 TBCE PLPP5 LRRC75A URI1 RIPOR3 SPAG4 TDRD7 ALKBH4 APCDD1 GPBAR1 CC2D2A GLDC LRTOMT MMS22L FAM228B TXNDC15 EIF4B UMPS PCYOX1 UBXN8 EMID1 IQCE SLC25A38 IQSEC2 EFCAB5 TNS1 CLMN A2M CDC25C LPCAT2 TLE4 ADAMTSL4 CEP57L1 ATRIP GOLM1 TACR2 USP40 RPP38 ZNF85 TFB1M CEACAM21 KIN RCBTB2 PIK3R4 PPP1R3F RHCE MANBA CHFR MLLT3 EDC3 PAWR GPR3 NDUFAF6 ACADS SLC66A1 MED20 FAN1 LRRC28 ELL3 DENND4C GABPB2 HSD17B7 THBS4 MAP4K1 ERGIC3 PDE5A PTRH2 IGSF6 MUC4 R3HDM2 NBPF8 FAM186B CMC1 RTN2 RWDD4 ULK4 SERHL2 HEATR3 C7orf25 ICA1L GPR155 ANXA2 CNTNAP1 ARHGAP19 NOD1 SLC24A1 HERC6 ZNF345 ANLN CSTPP1 CLYBL CRIM1 TCF7L1 SIRAL1 ZNF286A WDR25 NDUFB6 MICOS10 FAM177A1 KLRF1 CTDNEP1 ESD TEC PRR3 BABAM2 ATP5MJ AHCYL2 ERAP2 KDM2A ACRBP MACROH2A1 CAMK1 PAG1 TM2D1 KANSL1 RNF121 PGAP2 SEMA6A CKM SRRM1 PSTPIP2 FAXDC2 HMGCS1 TEX30 GALNT7 HEXIM2 TUBA8 NPIPA9 AGFG2 HAP1 NFIX COA1 MLLT10 HMGCL CMTM4 ARHGEF39 AFAP1L2 RUVBL2 TGDS GCSAM ZNF568 C19orf12 DDX11 MAP3K7 CMSS1 PTPN18 DDX60L NFS1 NDC1 MRI1 PIGT TRIM69 CLCC1 LSR NEDD1 ANKS3 LIN9 RAB5C DENND5B FUBP1 ADGRG5 LCORL COX7A2L SLAMF6 ATP2A1 TCTN1 ZNF778 SPATA7 PHOSPHO1 SNED1 ATP5PF PCDHGC3 LAMB1 LAIR1 INTS12 RWDD3 SMO CALD1 NEDD8 PHACTR2 NUTM2B VASN NID2 SLC18B1 GPATCH8 SLC3A2 TRPM4 MRM2 ZNF57 ACTA2 PUS10 CYP4V2 RAD51 ADIPOR1 POP5 CEMIP ZSWIM9 COA7 RNF32 PCDHGB4 PRG2 LILRA6 ASPH SSH3 OXNAD1 SPATA1 RCN3 OSGEPL1 ANKRD50 ZSWIM7 SNTA1 CDC42EP4 PFDN6 SLC68A1 LIAT1 LRRC46 L2HGDH SLC12A6 ABHD5 ACP2 TRDMT1 RAB30 EZH2 SMARCA2 ZNF595 ITGB2 CREM PPAT CORO7-PAM16 NEK3 THOC3 TESPA1 ABHD12B MYCBP ABCD4 PKIG CSRP2 ETV4 SANBR LIMS2 PCDHGA2 LRRC51 SFXN2 DRAM2 STAP2 KIF24 GCAT SLC39A10 DARS2 FNDC3B RARA GSTO1 PTK2 FNTB RABGAP1L SSBP1 AGFG1 H2BC15 CHAC2 MRPS28 MINDY1 FARP1 SLC16A13 PROCR CARS1 GALNS SERBP1 SLC22A5 DECR1 WDR4 CIBAR1 SP110 CACNB2 APIP GCA PRPF40B LY75-CD302 VPS54 RAB15 MPZL1 NDUFAF1 PER3 ZFYVE21 DNAAF10 MED27 SYNJ2 EBF3 IL12RB2 DHX35 GINS1 FARP2 SLC35A3 STRADA CBX1 CTR9 TFEB CSF2RA GRAPL ZCCHC7 LSS KIF9 CPAMD8 GPM6B MYH10 CCDC77 OIP5 BAIAP2L1 MAP2K6 GGT5 RASA2 TTC39A STX1A PDHA1 KCTD6 SDHD TCOF1 CHRNB1 DCPH1 SLC30A4 APOO ZNF790 CDC42BPG SLC25A51 POM121C LPIN2 GPR35 PLD1 NEDD8-MDP1 IGF2BP2 LIPE LILRB3 EPB41 EVC DOCK9 NPIPA7 RHD ZCCHC4 TMPRSS9 ACACA SEC14L2 BORA ZCWPW1 AK1 MELK AP2A2 LRIF1 COX14 CSF1R MTFR2 S100A13 ATXN7L2 ZNG1B ZNF90 SOAT1 TUBB1 LETM2 CENPA TMEM25 TMBIM1 PMEL SMARCA4 CARD9 EMC3 FAM120C ZNF143 FAM234A CHID1 PCED1B KMO ABI1 WARS1 FOXK2 SYTL3 RLIG1 CD302 ALDH7A1 RDH13 UQCC1 GLRX3 SEPTIN9 CTNNBIP1 MAK TTYH1 ZNF16 CHLSN
Column: 41467_2022_35369_MOESM9_ESM.xlsx-Cluster_1-Gene
Caption: of leukemia characterized by proliferation of lymphoid blasts in the bone marrow (Supplementary Data **6)**  Supplementary Data 6

Genes (458): PCDHGA5 ITPRIPL1 PCDHGA12 DENND2D PRKCG KIF9 NHSL3 PCDHGA6 GLDC PPP1R3B RNFT2 DNAL1 TBC1D31 GZMM CRLS1 DNMT3B MYO18B PBK KIF24 TNRC18 CEACAM1 RASL11A INSR SLC67A1 PEX6 UBE2F TUBB6 CA5B PDXDC1 NDUFAF6 ARIH2 TCOF1 NBR1 MPND CARD9 NUMA1 L2HGDH ATG7 RHOBTB3 SRR UBE2I ZNF329 SIDT1 SEPTIN11 CLN5 GPM6B ARL17B HOMER3 CD244 AKAP12 FOXK2 TEAD2 FERMT2 MAP3K12 UPF1 SLC25A19 GALNT11 DARS2 BORA PODXL ITGA2B OSBP2 GPR137B DGLUCY EIF3H RIPOR3 HDAC8 SLC25A23 MTUS2 CLK3 SARM1 ASAP1 NQO1 RIMS3 JAM2 UTP6 ASCC1 AASS FNTB TAOK3 FMNL2 OAS1 HECTD2 NDUFA9 S100P NPIPA8 ZNF273 TTN DYM WDFY3 ZNF782 SLF1 TCF7L2 C2orf92 ATP2A1 ISYNA1 CD36 AHNAK SAMD10 PM20D1 KBTBD11 CHIC1 ZNF611 RPL6 ESPL1 ST6GAL1 SNX32 PIMREG CFAP44 PCDHGA8 CMC1 PI16 SANBR GATAD2A NBPF10 AS3MT KMO TCTN2 GOLGA8A PCNX2 RPL37A PCDHGB5 HSD17B14 SIRAL1 SYTL3 TCF7L1 HMBS ADAMTSL4 LSR PCDHGB7 ZNF341 CEACAM21 ZFP1 C19orf18 CBR3 TMEM165 CRLF2 CDKL1 DIAPH3 PPP1R3F HEATR5A SLC68A1 CRMP1 CERS4 EMID1 CDC42BPG TRPM4 ARL3 LPAR2 SLC45A4 MYOM2 PCDHGA9 EXD2 RMDN1 PDE8B ADAP1 CSF2RA SEMA6A CCDC138 ANLN ARMC2 PCDHGA1 THBS4 DAG1 PXK PPIL3 GCAT ZNF85 PRR4 BRSK1 CNTNAP1 KLRF1 ADAMTS7 ATL1 KLHL25 MED18 CHURC1-FNTB USP35 MLH3 ADAT3 PDHA1 PCDHGC4 TP53I11 GBP3 FHIT PCYOX1 AK5 GIPC3 NEU3 NEK8 TYW1B LPP TRIP11 ATP8B1 CCDC171 INO80 QRICH2 WDR45B SCP2 GALK1 PCDHGA11 EXTL3 PCDHGA7 ALDH3A2 GEMIN2 WDSUB1 UEVLD NT5M AVPI1 ZNG1F KLC4 TRIM72 TCFL5 SCN1B TSEN15 HERC6 PLEKHB1 IL15RA SMC4 TCTN1 AGAP1 LILRB3 CTNNA1 G3BP2 RAD54L CAST PLGLB1 CKB APOL1 TKT GFM1 SSH3 CPAMD8 STAT4 RPS6KA2 RASSF4 CENPV OVCH2 BTD ANKRD36C PCDHGA3 MLH1 HLA-B STAG3 PIGW SLC24A1 KRABD2 AHI1 SORBS1 USP40 EPB41L5 TBL1XR1 TUBD1 LETM2 PRKCZ SPNS2 FARP1 ALAS2 A2M KIF14 POLQ PDCD1 GAS6 CLEC7A MGAT4A RMND5B DYNC2LI1 THAP4 PCDHGB6 P4HA3 SLC35A2 ZNF695 REXO5 AAMDC RRAS DHX32 IFT81 RAB29 UFSP2 MLLT10 PCDHGC3 C19orf38 MESD ECM2 CDK5RAP3 TPGS2 RBM4B SNX11 SLC16A3 LRRC51 ANKS3 USP37 SCHIP1 SPTBN2 CALD1 CCNB1IP1 HEMK2 FCGRT KLRC3 FHOD3 COPZ1 KIF3A RGPD5 ADGRG5 FRMD4A MUC4 ABHD5 FANCA TET2 KLHL8 CMTM8 BTBD10 IKBIP PCGF2 HERC2 LAMB1 PCDHGA10 CBX1 ULK3 IRAG2 SLFN14 LAIR1 DLG1 SLC44A1 KDM6A MTFR2 CR1 ZNF573 KIAA0586 ZNF718 FXYD7 GABPB1 CSTPP1 SLC38A10 PUS10 ZBTB41 OXNAD1 PTGR2 OSBPL10 RHCE ERBB2 PCDHGB3 TBX6 HDAC9 ARHGDIB PCDHGB1 GABPB2 ZNF487 CPLANE2 RAD9A VASH1 IFT74 ZFYVE9 EME1 LRTOMT PTK2 BRIP1 MAP3K7CL CDC42EP5 PWP2 ETNK1 ULK2 FAAP20 POLR1B COQ3 MELK NLRP2 UVSSA PUS3 TMEM143 CPEB3 PMF1-BGLAP BRCA2 NEURL1 GPHRA EFCAB13 ADD2 AMDHD2 CSF1R CNPY4 IL12RB2 USP54 HPCAL1 DIDO1 PCDHGC5 SLC18A2 TRIM59 AKAP19 ZNF680 CDC25C HAP1 ZNF33A NPIPB2 SYNRG LILRA6 CCDC62 NUBPL ST8SIA5 CTSH BRCA1 STAP2 LY6G5C PTPRS LAMA3 RSPH4A PLPP1 SERHL2 GALNT3 MRNIP ZCWPW1 RBIS ABCB9 UBXN8 SNTB2 NUDT9 CEMIP MSR1 COL23A1 RAPGEF5 TCF4 ZBTB20 RTN2 SEC14L2 NID2 ZNF845 C19orf44 MORN1 SLC18B1 TLR10 GLT8D1 HYLS1 ZNF350 HPSE ZNF429 SYNJ2 MDN1 CD302 CEP78 RERE HLA-DRB5 MYO15B ZNF724 GUCY1B1 TOR1AIP1 ANGPT2 SEC14L1 MCTP1 TCL1B OSGEPL1 SAMHD1 PCDHGB2 COX19 SMC1B PCDHGA4 DENND3 GAR1 SERF2 RGPD3
Column: 41467_2022_35369_MOESM9_ESM.xlsx-Background_1-Gene
Caption: of leukemia characterized by proliferation of lymphoid blasts in the bone marrow (Supplementary Data **6)**  Supplementary Data 6

Genes (198): U2AF1 STAT4 FARP1 ACTR8 PIK3R4 DLG1 EXTL3 GPM6B CSTPP1 FAM217B SLC25A14 LRTOMT MLH1 DENND3 TLE4 LIN9 FAM177A1 CEP152 VPS54 PRKCZ RAB5C FNTB WDSUB1 PCDHGC3 PIGN SLC12A6 LAMB1 KIN IQCE TEC CEMIP ASAP1 ARHGEF39 SLC35A3 HDAC8 ARHGAP19 NDUFAF1 CORO7-PAM16 ZNF778 GFM1 BTRC SIRAL1 TBCE NEDD1 RCN3 RHOT1 LSR CCDC82 GUCY1B1 EDC3 SSH3 AASS CLK3 ATG7 CDC42BPG SEMA6A SEC14L2 EFCAB13 CPAMD8 PPAT FAM186B OSGEPL1 PRPF40B HSD17B4 DENND2D TMEM165 EFCAB5 EZH2 FCGRT HMOX2 DYM DCPH1 FHOD3 HMGCS1 MTFR2 KLRF1 CEP78 ZBTB20 HAP1 AP2A2 TRIM69 TET2 SMARCA2 SLC35A2 SLC16A13 ST6GAL1 ZNG1F FAN1 AKAP12 MANBA LRRC51 STRADA MLLT10 LRIF1 OXNAD1 ACP2 ANKS3 CMSS1 PICALM BORA CCM2 PCYOX1 CTR9 SLFN14 ZNF143 ARHGDIB NDC1 USP40 SOAT1 FOXK2 PAG1 PMF1-BGLAP CMC1 TDRD7 ITPRIPL1 SLC68A1 ANXA2 MYOM2 NDUFAF6 PUS10 S100A13 SLC18A2 AGFG1 ADIPOR1 SLC3A2 PDHA1 PDE8B CHURC1-FNTB HLA-B ZCWPW1 A2M NUTM2B GPCPD1 HDAC9 ABCD4 ATRIP TAOK3 PFDN6 PTK2 FRMD4A MCTP1 SYNJ2 G3BP2 AGAP1 ALDH7A1 TCL1B ATXN7L2 EIF3H PUDP FAAP20 DENND4C EVC POM121C PCDHGB4 CA5B RAD51 UMPS POP5 ATP2A1 GAS6 PHACTR2 LETM2 ZCCHC7 CACNB2 CHIC1 PM20D1 SANBR ARMC2 MELK PUS3 MLH3 CRLS1 CALD1 TSEN15 DHX35 RPE AMDHD2 SCHIP1 DARS2 MYH10 SYTL3 GABPB1 AKAP19 RASAL1 CREM TTN SPNS2 NFS1 GLDC GALNT7 ALAS2 MMS22L HEATR3 RNFT2 RCBTB2 PCDHGA2 TCOF1 CEACAM21
Column: 41467_2022_35369_MOESM9_ESM.xlsx-Cluster_2-Gene
Caption: of leukemia characterized by proliferation of lymphoid blasts in the bone marrow (Supplementary Data **6)**  Supplementary Data 6

Genes (683): NBR1 TRIM59 GABPB2 LPCAT2 PCGF2 NLRP2 IGF2BP2 SLC39A10 SAMD10 UBE2I MAP2K6 ZNF286A CD36 NQO1 UFSP2 PCDHGA4 MRPL48 ST8SIA5 PDXDC1 QRICH2 UVSSA SLC68A1 ADAT3 PCDHGA1 PHOSPHO1 ZNF341 LRRC46 C19orf12 ACADS FAXDC2 MORN1 GPR155 AS3MT RBIS CSRP2 DIDO1 FOXK2 BABAM2 FUBP1 MACROH2A1 PCDHGC4 ANKRD36C IRAG2 HLA-B SNX32 KRABD2 FMNL2 LRTOMT EMID1 SEC14L2 ULK2 MED18 HEMK2 THOC3 WDFY3 KDM4C GSN GPHRA SYNJ2 TXNDC15 S100P OAS1 KANSL1 KDM2A CENPA NPIPB2 GEMIN2 BTD ZNF845 ARL3 KLRF1 ZNF695 ITGA2B TRPM4 GZMM HPCAL1 NPIPA9 DDX60L PCDHGA9 CDKL1 AGFG2 CHFR MRPS28 PODXL PSTPIP2 ERGIC3 ACRBP ZFYVE21 SLC16A3 KIF14 HERC6 CD44 TBC1D31 PDCD1 PI16 TTYH1 ZSWIM9 TUBD1 FNDC3B HYLS1 PCYOX1 MESD MLLT3 PKIG CMTM8 RHOH NPIPA8 ZBTB41 PDE8B TBL1XR1 MRM2 SLC38A10 UEVLD LY6G5C ANGPT2 USP37 RWDD4 PDE5A CDC25C STX1A GCSAM CDK5RAP3 GATAD2A NBPF8 SERF2 SYCE2 H2BC15 RGPD3 ADAP1 TKT ELL3 GPR137B GBP3 EFCAB13 CCDC62 MED15 CHAC2 SCN1B TUBA8 NEDD8-MDP1 DMAC2L UBE2F RAD54L COX7A2L EMC3 PXK SPAG4 MAP3K7CL GINS1 MLH3 SLAMF6 RAB29 HAP1 CARS1 APOO SLC25A51 TRDMT1 ZNF90 DNAAF10 CMC1 LRRC51 MPZL1 GLDC SNTB2 EIF4B MTFR2 NID2 GPM6B PROCR MAP3K7 CERS4 AK5 RPS29 ZNG1B WDR25 FAAP20 RMND5B RIPOR3 CHRNB1 LAIR1 SNTA1 CRLF2 PCDHGC3 DYNC2LI1 OVCH2 FAM120C GOLM1 TESPA1 ZNF611 JAM2 C19orf44 NEMP2 PLD1 NHSL3 COCH CIBAR1 APCDD1 CDK10 EPB41L5 EME1 OXNAD1 RERE BACE1 L2HGDH MAK MINDY1 CDC42BPG RPS6KA2 ADAMTS7 ETNK1 SAMHD1 CMTM4 ABCB9 ZNF790 NT5M MRNIP PRR3 TUBB1 CDC42EP4 POLQ MYCBP PLPP5 ATL1 ZNF329 ANKRD13B MYO18B ARHGEF39 NOD1 BRCA2 RAP1GAP2 HSD17B7 KCTD6 CNTNAP1 TRIP11 RSPH4A ZFYVE9 ANKRD50 HECTD2 ANKS3 TMEM143 SLC25A23 TM2D1 COL23A1 SRRM1 MLLT10 ACACA PIGW RRAS CCDC138 APOL1 TP53I11 UQCC1 ARIH2 SIDT1 PIGT ZCCHC4 IFT81 HMBS SCLY PRG2 RAPGEF5 COX14 KLRC3 SEPTIN9 TCTN2 COA1 SANBR RDH13 GSTCD SH3YL1 KIF9 URI1 LRRC37A TBX6 OIP5 ZNF57 DEAF1 LETM2 SLC22A5 PCDHGB6 SLC30A4 CEP57L1 PRR4 SNX11 C19orf18 PCDHGA12 GALNT11 GSTO1 MELK GOLGA8A REXO5 CSTPP1 LSR ABCD3 RHD ULK3 GAR1 PEX10 SNED1 ZNF345 SEC14L1 MDN1 SLC45A4 SLC44A1 MMP25 PTGR2 PCDHGA11 ZNF568 POLR1B ATP5MJ PAWR MSR1 LY75-CD302 CAMK1 SLC25A38 DECR1 ASCC1 BEST1 ULK4 NEK8 CPEB3 LIMS2 ASPH RLIG1 PCDHGB1 ADGRG5 HLA-DOB COA7 TRIM72 TTC39A TCF7L2 SFXN1 PTK2 MTUS2 ZNF487 MGAT4A TOR1AIP1 RNF121 TCF7L1 INTS12 C19orf38 CKB IGSF6 PCDHGA5 STAG3 ADAMTSL4 CBX1 NEK3 CC2D2A IQSEC2 LPAR2 FANCA PCDHGA8 GALK1 PM20D1 LCORL PTPN18 CTSH WARS1 ATP8B1 ZNF429 DRAM2 ZFP1 PLGLB1 HSD17B14 GLRX3 FXYD7 WDR45B CENPV RHOBTB3 SMC1B ZNF573 RABGAP1L PCED1B CLN5 NEDD8 ZNF782 CYP4V2 PEX6 PCDHGA3 TEAD2 CRMP1 CCDC77 HLA-DRB5 GNG2 TEX30 NUBPL CPNE5 PIMREG HEATR5A ALKBH4 PRKCG MUC4 AHI1 LPP MYH10 ZNF680 BRIP1 ERAP2 GAS6 GPR3 NFS1 OSBPL10 NEU3 RWDD3 COQ3 MRI1 ECM2 PPP1R3F DGLUCY RPL37A ZNF16 LAMA3 ZNF724 ITGB2 GCA FAM228B ALDH3A2 DENND5B ZNF350 ANLN SLC25A19 C2orf92 RIMS3 FERMT2 ERCC8 TCF4 RPL6 BAIAP2L1 AK1 TBC1D5 CBR3 RASA2 TFB1M KIF24 IKBIP EBF3 ZNF273 ZNF718 DAG1 PGAP2 NEMP1 IQCE LRRC75A SMO DOCK9 CD244 DHX32 CEACAM21 CNPY4 C7orf25 LIPE SLC18B1 GALNS NDUFA9 MICOS10 TNRC18 RGPD5 SPATA7 FAM234A SLC25A14 PWP2 ADD2 OSGEPL1 CHURC1-FNTB TFEB NDUFAF6 TPGS2 SORBS1 PCDHGB7 HMGCL DIAPH3 SLC24A1 CAST RBM4B ETV4 RASSF4 DNMT3B CTNNBIP1 ATP5PF CLYBL PLPP1 NEURL1 WDR4 PBK SFXN2 UPF1 LAMB1 CPLANE2 TCTN1 ABHD5 COA8 LRRC28 FHIT ZNF140 RARA CRIM1 RAB30 BCL7B SEMA6A GGT5 CTDNEP1 TYW1B AHNAK ABI1 DNASE1 UBXN8 RAD9A THBS4 IGF2R DNAL1 CEACAM1 COX19 GPBAR1 IL15RA ZSWIM7 NBPF10 SPATA1 TMBIM1 MED20 SDHD CHID1 SCP2 MAP4K1 SARM1 HOMER3 PPP1R3B PLEKHB1 ANKDD1A INSR SPTBN2 GPR35 VASH1 ISYNA1 FARP2 CHLSN THAP4 PTRH2 CFAP44 CDC42EP5 BORA ZNF85 AHCYL2 PER3 GRAPL SSBP1 INO80 RPP38 AAMDC HERC2 DHRS12 SERHL2 TLR10 NPIPA7 TTN RASL11A PMEL ELOVL2 TACR2 KLHL25 PCDHGC5 KLC4 KMO LYST TCOF1 STAP2 MPND FARP1 KDM6A PUS10 GAS7 AFAP1L2 TMPRSS9 RAB15 SMC4 DDX11 ARHGAP17 PCDHGA6 GALNT3 PCNX2 MED27 VASN GLT8D1 TUBB6 RHCE TNS1 EVC PTPRS SP110 SERBP1 PCDHGB3 CD302 FNTB OSBP2 BRCA1 RMDN1 BRSK1 EPB41 CEMIP LILRA6 PDHA1 CSF1R WDR47 GPATCH8 CCNB1IP1 KIF3A IFT74 ACTA2 WDSUB1 HLA-DQB1 TGDS LPIN2 TMEM25 PCDHGA7 R3HDM2 CLMN RASAL1 PCDHGA10 ZCWPW1 USP40 GIPC3 CLEC7A SMARCA4 A2M HEXIM2 BTBD10 SYNRG RNF32 SLC67A1 SLF1 EXD2 LSS ARL17B PPIL3 GCAT CTNNA1 USP35 IL12RB2 P4HA3 APIP UTP6 LILRB3 RTN2 ESD LIAT1 HPSE NDUFB6 DARS2 SEPTIN11 PCDHGB2 RUVBL2 KIAA0586 NFIX KBTBD11 PCDHGB5 CPAMD8 CLCC1 ZNF33A NUDT9 MAP3K12 ABHD12B ZNF595 ESPL1 CKM TCFL5 SYTL3 KLHL8 ICA1L CARD9 COPZ1 KYAT1 SIRAL1 SLC66A1 USP54 PRUNE2 CCDC171 CR1 SRR CSF2RA MYO15B NUMA1 ERBB2 AVPI1
Column: 41467_2022_35369_MOESM9_ESM.xlsx-Background_2-Gene
Caption: of leukemia characterized by proliferation of lymphoid blasts in the bone marrow (Supplementary Data **6)**  Supplementary Data 6

Genes (280): IKBIP PLGLB1 SANBR ZNF429 TRIM59 RAB29 GALNT11 ATL1 CDKL1 HERC6 HEATR5A KLRF1 ZNF845 CTNNA1 WDSUB1 ABCB9 STAP2 ZNF273 USP35 HPCAL1 SIRAL1 ADAT3 S100P PCDHGA6 ZNF33A PEX6 HECTD2 HERC2 ANKS3 PCDHGB3 PCDHGA11 ANLN TCFL5 RBM4B PCDHGC4 PCDHGA7 PCDHGA10 ZNF487 HEMK2 RRAS BRIP1 NID2 CDC25C NUBPL KLC4 ESPL1 TRPM4 CKB MRNIP KRABD2 RPL37A NPIPA8 GCAT QRICH2 PBK PCDHGB7 MPND PTGR2 CBR3 SYTL3 TLR10 SLC38A10 CNPY4 ANKRD36C IFT74 PCDHGA1 PCDHGB2 TCF7L1 NT5M BTD AS3MT TCTN2 PCDHGA5 PCDHGA9 SNTB2 SNX32 FARP1 SLC68A1 C19orf44 GLDC COQ3 COPZ1 BORA PCDHGA12 ZNF611 NEU3 NHSL3 MELK SLC24A1 PLEKHB1 PCDHGA3 UBXN8 CDC42BPG ADAMTSL4 LY6G5C SAMHD1 PUS10 ULK2 NQO1 INO80 CSF2RA KLRC3 HOMER3 GATAD2A PIGW CDC42EP5 GALK1 SLF1 MESD ZNF85 PCDHGC5 RAD54L ZFP1 NEURL1 ISYNA1 TRIM72 TUBD1 FERMT2 AVPI1 OXNAD1 SPTBN2 DARS2 RTN2 CHURC1-FNTB TCOF1 SERHL2 CEMIP TKT SYNJ2 SRR RHCE ZNF329 MLLT10 ZNF695 CNTNAP1 ARL17B GIPC3 TP53I11 PI16 CCNB1IP1 FNTB UFSP2 CEACAM1 TTN USP54 PCDHGB1 ABHD5 UPF1 GLT8D1 PCDHGC3 IL12RB2 MTFR2 ZFYVE9 TCTN1 GEMIN2 PCDHGB6 ZNF680 KLHL25 PRKCG RASSF4 CARD9 CPLANE2 HPSE HSD17B14 AAMDC SCP2 SCN1B PLPP1 C19orf38 GZMM UTP6 CTSH KIF14 EMID1 DNMT3B PPP1R3F OSBPL10 SYNRG CSF1R TYW1B LILRA6 NEK8 KDM6A EXD2 CBX1 NLRP2 THAP4 GPR137B PCDHGA4 DHX32 GBP3 SLC25A19 RPL6 RIPOR3 CERS4 KLHL8 TUBB6 RPS6KA2 RAD9A SLC16A3 LILRB3 RMND5B ADAP1 CLN5 MTUS2 CSTPP1 ZNF573 RHOBTB3 ZNF341 FMNL2 NUDT9 ARIH2 FANCA ETNK1 PWP2 PM20D1 PCDHGA8 USP40 BRCA1 MAP3K12 POLQ SLC25A23 CD302 EME1 HMBS PODXL MLH3 POLR1B BRCA2 TBX6 GABPB2 PCDHGB5 COX19 DAG1 ZNF724 ARL3 TNRC18 TRIP11 SMC4 PCYOX1 CCDC138 SERF2 KIAA0586 NUMA1 LAMA3 RIMS3 CD244 MSR1 APOL1 SAMD10 WDFY3 DIAPH3 COL23A1 PCGF2 KIF9 EPB41L5 ZCWPW1 DNAL1 SLC67A1 KIF24 DYNC2LI1 REXO5 MUC4 PDCD1 MORN1 TCF4 JAM2 SLC18B1 SARM1 L2HGDH CCDC62 PTPRS ITGA2B RASL11A SNX11 IFT81 CPAMD8 NPIPB2 UEVLD NBR1
Column: 41467_2022_35369_MOESM9_ESM.xlsx-Cluster_3-Gene
Caption: of leukemia characterized by proliferation of lymphoid blasts in the bone marrow (Supplementary Data **6)**  Supplementary Data 6

Genes (622): CDC42BPG C19orf18 ZNF345 RHD COX7A2L MINDY1 CHID1 TCL1B C2orf92 MED15 SLC25A14 DENND3 PMF1-BGLAP GAS7 NFS1 ASPH CSRP2 RASAL1 DIDO1 STAG3 MYH10 GFM1 CLCC1 CRLS1 BEST1 CD44 ATRIP GNG2 MDN1 CAST ZFYVE21 GALNS TRPM4 STAP2 TBC1D31 GSTO1 SYNJ2 CPEB3 UVSSA LPCAT2 PTPN18 SPNS2 EMID1 DEAF1 LY75-CD302 PDE5A ARHGEF39 SERHL2 TCF7L1 ATG7 USP37 GRAPL PRPF40B NEDD1 EDC3 AMDHD2 CHRNB1 FAM217B RHOBTB3 KCTD6 ICA1L SCHIP1 R3HDM2 PRG2 CKM FAM228B WDR4 HSD17B7 UMPS CFAP44 RASA2 BCL7B IL12RB2 ACRBP TXNDC15 TOR1AIP1 ZNF16 LILRA6 GPR35 MMP25 TTYH1 FAAP20 FAM234A SEPTIN9 SANBR KIF9 SSBP1 HMGCS1 RNF121 TCF7L2 DHX35 PER3 PCDHGC3 RWDD4 G3BP2 CACNB2 CCM2 KDM2A MELK FARP1 ASAP1 FXYD7 LSS CLMN DCPH1 GPCPD1 PUDP RAB15 CRIM1 SLC16A13 CHAC2 LRRC51 CDC25C SLC68A1 SLC44A1 CD302 CMTM4 RAD51 PIMREG ZNF568 PHACTR2 ERAP2 SLC66A1 CYP4V2 PGAP2 DOCK9 TESPA1 FAM186B IGF2BP2 TMBIM1 OVCH2 CORO7-PAM16 HLA-DRB5 TBL1XR1 RGPD5 SLC35A3 ARHGDIB SIDT1 MLLT3 APOO GGT5 ARMC2 CTNNBIP1 FCGRT PRR4 CBX1 IQCE HYLS1 TFEB BORA CD36 TCTN2 SLAMF6 ABI1 LAIR1 HMOX2 SYCE2 LPAR2 KBTBD11 GEMIN2 DRAM2 ST6GAL1 GAR1 NEMP1 CARS1 LCORL GPR3 DENND4C NID2 HLA-DQB1 ABCD3 DECR1 LPP ANKRD50 KIN LRRC28 ZSWIM7 PIGT SYTL3 TDRD7 EBF3 COCH ADD2 STX1A GSTCD GPBAR1 PIGN CLK3 GALNT3 LRIF1 RSPH4A ERBB2 PEX10 ESD SPTBN2 ALDH7A1 TTN ARHGAP17 MRM2 CIBAR1 SEC14L1 TP53I11 AHCYL2 DHRS12 FAM177A1 SEMA6A ZCWPW1 ALKBH4 CHIC1 TNRC18 FRMD4A CCDC82 ERGIC3 ANKS3 SSH3 CAMK1 WDR45B AGFG1 ACTA2 CPNE5 ZNF782 TCTN1 MYO15B MRPL48 ZCCHC7 ADGRG5 SDHD RHOH SLC25A51 SLC39A10 BABAM2 DMAC2L ALDH3A2 NPIPA9 CHURC1-FNTB TCOF1 RAP1GAP2 SMARCA2 RCN3 NOD1 VASH1 RHCE CC2D2A GPATCH8 GOLGA8A ECM2 CTR9 APIP COA7 SLC3A2 TBC1D5 LRRC46 ARHGAP19 SFXN2 AGFG2 CCDC171 SLC30A4 APCDD1 NDUFB6 ELL3 MED27 ATXN7L2 SPATA7 PLD1 ZNF350 ST8SIA5 DDX60L SORBS1 USP40 RMDN1 EVC MICOS10 HMGCL CENPV LSR OXNAD1 NPIPA8 CSF1R ULK4 GAS6 ANKDD1A RERE CEP152 MED20 DARS2 ATP8B1 CLYBL ADAMTSL4 ADAMTS7 CEP78 NDUFA9 SLC12A6 MAP3K7CL EFCAB5 BACE1 PROCR ZNF90 SPATA1 MLLT10 UQCC1 OIP5 VPS54 TACR2 TPGS2 TBCE CNTNAP1 SEC14L2 KIF24 PPP1R3F CSF2RA PIK3R4 BAIAP2L1 PPAT MYO18B NUDT9 CRMP1 PCED1B MAP3K7 TEC ZNG1B GALNT7 LIPE PDHA1 AASS DGLUCY PPIL3 GABPB1 RGPD3 IQSEC2 FUBP1 LETM2 RPS29 MRPS28 BTRC LRTOMT SNTA1 LILRB3 CR1 SERBP1 LIAT1 DNAAF10 ELOVL2 GOLM1 SLC18B1 LYST STAT4 ZNF140 FAM120C OSBP2 TFB1M VASN OAS1 LIN9 CARD9 CSTPP1 TAOK3 SLFN14 ATP5PF EMC3 LAMB1 ITPRIPL1 AAMDC HEXIM2 ASCC1 POM121C CEP57L1 PCNX2 SLC35A2 PHOSPHO1 RTN2 DNAL1 LPIN2 EPB41 RPE WDR25 ABHD5 BTBD10 RHOT1 CA5B PMEL STRADA LIMS2 RLIG1 FOXK2 SOAT1 TMEM25 CRLF2 SIRAL1 ATP2A1 POP5 RBIS AGAP1 CMC1 SFXN1 CDK10 PAG1 KIF3A DLG1 SCLY PTK2 GCSAM ANKRD13B MPZL1 EIF3H SMARCA4 GCAT MLH1 MACROH2A1 NDC1 RNF32 THOC3 GLDC FHIT FNTB TMEM165 ANXA2 RNFT2 CDC42EP4 RAB30 ZNF286A U2AF1 ERCC8 EIF4B MAP2K6 HDAC9 NEMP2 CTDNEP1 KDM4C ACACA HAP1 PFDN6 TM2D1 C19orf12 AK5 MLH3 HLA-DOB KYAT1 CALD1 FAXDC2 NDUFAF6 OSGEPL1 HLA-B MANBA RCBTB2 S100A13 PPP1R3B TYW1B PAWR ABHD12B SEPTIN11 SLC25A38 TRIM69 PTRH2 RAB5C ZNF718 TNS1 MCTP1 AHNAK PXK ZBTB41 EFCAB13 PRR3 NEDD8 PLPP5 SP110 DDX11 ZFYVE9 CDK5RAP3 CLEC7A RIPOR3 PSTPIP2 TGDS DYM TET2 ZNF778 ACADS TUBB1 NUTM2B EZH2 DNASE1 ZNF595 ZSWIM9 TEAD2 TSEN15 SLC18A2 PM20D1 RWDD3 AP2A2 TCF4 AK1 HEATR3 SLC22A5 ADIPOR1 SMO NBPF8 COX14 CREM IRAG2 WARS1 MED18 MYOM2 THBS4 ZNF85 MTFR2 GPR155 NPIPA7 KLRF1 WDSUB1 ALAS2 AKAP12 MMS22L ZCCHC4 INSR HSD17B4 SLC45A4 WDR47 RDH13 SRRM1 RABGAP1L H2BC15 TUBA8 CMSS1 ZNF790 GCA UBE2F CEMIP P4HA3 SH3YL1 IGF2R TMEM143 PRKCZ CCDC77 MAP4K1 GSN PDXDC1 ULK3 GLRX3 ACTR8 RAPGEF5 MUC4 PCDHGB4 PCDHGA2 MYCBP GINS1 CPAMD8 CENPA BRSK1 IGSF6 MGAT4A ANLN AFAP1L2 URI1 KMO MRI1 FAN1 TRDMT1 PRUNE2 SPAG4 DENND2D FARP2 ZBTB20 GUCY1B1 AHI1 KANSL1 COA1 NEK3 ZNF57 INTS12 ANGPT2 CHLSN C7orf25 CMTM8 PUS10 ETV4 FHOD3 ABCD4 ATP5MJ ACP2 TTC39A TMPRSS9 NDUFAF1 HERC6 NFIX GPHRA IL15RA GPM6B SLC24A1 CEACAM21 TEX30 COA8 HDAC8 CHFR UBXN8 TLE4 RPP38 GABPB2 ANKRD36C PICALM SNED1 SMC1B NEDD8-MDP1 MAK PUS3 UBE2I RARA ZNG1F LRRC75A DENND5B AKAP19 PCYOX1 SLF1 A2M RUVBL2 NBPF10 FNDC3B PKIG PDE8B L2HGDH ZNF143 ITGB2 EXTL3 LRRC37A
Column: 41467_2022_35369_MOESM9_ESM.xlsx-Background_3-Gene
Caption: of leukemia characterized by proliferation of lymphoid blasts in the bone marrow (Supplementary Data **6)**  Supplementary Data 6

Paper: PMC9813260 (part 1 of 5)
